Paper: PMC12530603
Gene lists read by software from the paper's tables and supplementary files (Rummagene). Names were converted to human gene symbols, whatever the organism studied; row order is not kept.

Column: pone.0332601.s003.docx-0-Locations
Genes (7): BAG6, C6orf47, CLIC1, GPANK1, MSH5, PRB3, WHR1
